Paper: PMC3377707
Gene lists read by software from the paper's tables and supplementary files (Rummagene). Names were converted to human gene symbols, whatever the organism studied; row order is not kept.

Column: pone.0037646.s001.xls-rowsAsGenes-H2AFZ
Caption: see Supplemental Methods in File S2, which describes instances of the stromal-decorin gene set (**Table S1**)  An Excel workbook that records the gene sets detected by the partition-based algorithm applied to the UPPSALA data with partition size = 129, and tolerance for mismatch = 17.(XLS)  Click here for additional data file
Genes (12): ACTG1 CCL5 DCN GGT1 GPX3 HBA1 KLHL24 POU2AF1 PSMB9 SPARC STAT1 TPSAB1

Column: pone.0037646.s001.xls-rowsAsGenes-TOP2A
Genes (11): ACTG1 FBLN1 HBB HLA-DPB1 HLA-F LPL LUM PDE4C TNFRSF17 TPSB2 UBE2L6

Column: pone.0037646.s001.xls-rowsAsGenes-TOP2A_1
Genes (9): ACTG1 COL3A1 CXCL10 FBLN1 GGT1 HBA1 LAPTM5 LPL TPSAB1

Column: pone.0037646.s001.xls-rowsAsGenes-RRM2
Genes (10): ACTG1 COL1A2 DCN FABP4 GGTLC1 HBB HLA-B LAPTM5 STAT1 TPSAB1

Column: pone.0037646.s001.xls-rowsAsGenes-BIRC5
Genes (11): ACTG1 AKR1C1 CXCL11 DCN DHPS FBN1 GGT1 HBA1 PSMB8 TPSAB1 ZNF160

Column: pone.0037646.s001.xls-rowsAsGenes-KIAA0101
Genes (11): ACTG1 ADAM12 CSF1R CXCL11 DCN HBA2 HLA-G LOC102724197 PLIN1 RIOK3 TPSAB1

Column: pone.0037646.s001.xls-rowsAsGenes-FOXM1
Genes (8): ACTG1 CD36 CD53 COL5A1 GLT8D2 HBA2 HLA-G TPSAB1

Column: pone.0037646.s001.xls-rowsAsGenes-CCNB2
Genes (6): ACTG1 ADIPOQ HBB HLA-C SLCO2B1 VCAN

Column: pone.0037646.s001.xls-rowsAsGenes-OAS1
Genes (6): ADH1B CXCL9 HBA2 HLA-B KLC1 OMD

Column: pone.0037646.s001.xls-rowsAsGenes-CDC2
Genes (5): AKR1C2 CD48 CDH11 HAUS2 HLA-F
